Paper: PMC7529458 (part 2 of 5)
Source: Rummagene, which extracts columns of genes from supplementary tables. Genes are given as human symbols even where the study used another organism, and not in the table's order.

Column: elife-59885-fig2-data3.xlsx-Total_proteome_clustered_Output-Gene_names
Caption: Heatmap of (A) protein groups or (B) phospho-sites clustered based on trends over time (**Figure 2—source data 3**)  Total and phospho-proteomic data and clustering analysis of mitotic exit triggered using MPS1 inhibtion
Genes (2376): ANXA3, MYPN, FTO, CDC37, TAPBP, SLC1A3, PSMC6, ABHD14B, GMPR2, CTPS1, TK1, PTGES3, CLU, GALNT2, GIGYF2, DNAJC13, ILF2, SRRM2, MIA3, SDF2L1, SGTA, NCSTN, EIF3L, KPNA4, SSR4, NSF, ZC3H4, SEC23A, OSBP, MAT2B, PSMA3, SCYL1, AKR7A2, ATXN2, RPL27, SBDS, PEPD, PPP1R12A, SLC30A1, GART, NOL11, TSG101, UNC45A, AP3M1, YARS2, SF3B4, DIDO1, PLAA, METTL13, IPO7, SEC16A, POFUT2, PLPBP, EIF2A, TSLIG3B, ABCB6, PMVK, RFC2, CARM1, NDUFS5, TPR, PIGS, UPF2, PSMG1, DPH5, RANBP9, SASS6, STIM1, SMAD2, LGALS3BP, SNRPA1, LARP4B, ACOT7, RBM17, TMED2, GAMT, SF3A1, WDR36, RNPS1, VDAC1, TXLNG, PYCR3, C9orf78, COMMD2, NUDT9, PPP3CA, CUL2, CCDC93, NIT1, NFKB1, RRS1, IDI1, HINT1, CAND1, UCHL5, EWSR1, HYOU1, PRPF40A, HDGF, RBM39, PFN1, RPL36A, PRKAR2A, PGM3, HARS1, ARFIP1, ACBD3, PTGES2, MEPCE, U2SURP, SH3BGRL, SREK1, PPP5C, AGL, CYC1, UBE2I, TAOK3, SMC4, HMG20A, EIF3F, AHNAK, PEBP1, TALDO1, PSMA4, IPO5, RABGGTA, NELFB, VTA1, SEC24B, CS, RPS15A, ACADVL, ZNF622, ME2, TXNDC5, THOC1, SHC1, TKT, SERPINI1, CLPB, PAPSS2, VPS26B, SRM, RPL9, RUFY1, PPP2R2A, LARS2, AKAP8L, SNRNP40, NUP85, S100A11, HLA-A, VRK1, YWHAZ, SYMPK, EMC2, PFDN5, EFEMP1, COX6C, GSTK1, PSMC4, HSPA1A, UTP14A, TCEAL4, MED24, ACLY, ARFIP2, SNU13, CHMP7, EIF4G1, KIF2C, IL18, FKBP1A, FXR2, DHODH, WRNIP1, RPLP1, GNS, SRSF7, PGRMC2, IMMT, YLPM1, AKR1B1, PSMC1, FLYWCH2, PDCD5, PHF6, SELENBP1, GPD2, ARMC6, ADISSP, MRPS5, POR, COX5B, AP1B1, CHCHD5, ASMTL, FN3KRP, PSAT1, PDIA4, SRRT, RPS23, MAN2A1, HPD, EPB41L2, GNB2, RPL27A, CCAR1, TXNRD2, DFFA, KPNA2, TTC4, GEMIN5, HAT1, MRPS34, LARS1, CFL2, NAGK, TMED4, PPP6R1, ILKAP, GPKOW, SH3GLB1, TAP2, ATG3, VPS4A, DNAJC9, AARS1, GTF3C2, SMC1A, RUVBL1, TMX2, IMPDH1, TTC9C, KYNU, FHL2, DDX42, BAG6, ITGB1, UBQLN1, HNRNPL, CHCHD3, ERH, LGALSL, ERGIC1, FUBP1, BIRC6, PC, ISG15, MFN1, EDC3, GNPDA1, PSMD13, UBE4B, SQSTM1, RUVBL2, U2AF1, PSMB5, LONP1, NUDCD3, GSK3A, STAM, GALK1, DNAJB1, GOLGA2, EIF2AK2, ERLIN2, CCT7, IGF2BP2, ACTR3, LDLR, PAFAH1B1, MID1, HNRNPH3, TAP1, NT5DC1, MRPS24, NNMT, TIMM44, CSDE1, PREPL, ABCF2, ERO1A, GAA, RAE1, ATP5F1C, IDH3G, PSMB1, KIF11, ZC3H11A, CNOT12, ARPC5L, NIPBL, BCAT2, TERF2IP, ZNF207, ABCG2, UBA2, PIP4K2C, POLA1, RBMX, RNF213, PUS7, RTCA, DIAPH1, GCSH, SNRNP70, PGAM1, GNB1L, WARS1, TOR1AIP2, AHCYL1, ELAC2, SLC25A10, EIF2S2, PRKRA, EOGT, SPRYD4, PELO, DBT, DECR2, TM9SF3, TBC1D13, PRDX2, TRMT61A, DDX27, CD63, HSPD1, JMJD6, CCDC50, NUDT2, FYN, EMG1, POLDIP3, OGFOD1, LRRC47, AASDHPPT, FLII, COPE, PYCR2, PTPN2, GAPDH, COIL, ZNF326, FLNA, TIAL1, ARPC1B, PPCS, L2HGDH, ANKFY1, GOT1, LMO7, NDUFB6, NPEPPS, UQCRC2, EMC4, TRIM28, FKBP2, NUDT21, SPTAN1, SLC25A12, RPL13A, SNAP29, GRWD1, TXNRD1, PLEC, KIF13A, GGCT, DCTN4, DNAAF5, MCM6, BYSL, PSMA5, TUBGCP2, PDE12, GPATCH4, ECI2, EXOSC9, ERP44, HDAC1, TKFC, PGLS, TRIM25, EIF4E2, RPL8, MSH6, SLC1A5, MYADM, FAF1, ME1, MANF, MRPL37, PRPF6, NCKAP1, STOM, SEC23B, GNPNAT1, AHSA1, PCNP, HACL2, HSPA14, LRRC59, NCEH1, PARVA, ALDH3A2, TPRG1L, DRG1, ARID2, PARD3, WDR70, GDI2, SRP72, DST, ARRB1, NUP37, CFAP298, TUBA1C, RPL29, IPO4, RBBP4, MRPL53, SET, NPM1, EMD, SRPRA, EPRS1, CMC2, ACAT1, SNRPD2, YBX1, ARHGAP35, LYPLA2, ARMC1, SF3A3, NPLOC4, EIF2B5, BAG2, LRPPRC, ATP5F1B, SUPT5H, REXO4, DNPH1, PCF11, RPL36, WLS, CYCS, CWF19L1, ARL1, SORBS2, RMDN1, USO1, HPDL, SUCLG2, AAMP, MGME1, ZYX, GCLM, DUS2, DDX21, RRM1, UBE2V2, EIF4B, PWP2, BKGD, HEATR1, OSBPL9, RPS3, DNAJA1, CCDC51, DUSP3, BSG, NME3, CUTC, TSEN34, DYNLRB1, ACAA1, ARIH1, NDUFB9, RPL22, CAP1, PDCL3, CANX, PSIP1, SAFB2, P4HB, UBAP2L, RPL31, SNX6, AGFG2, AKT1, AHNAK2, DNM2, CENPF, TLN1, UQCRH, TUBA1B, BRK1, COL12A1, IGF2BP1, ATP6V0D1, LDHA, RAB9A, BLVRA, PRDX1, STK26, SNW1, NTMT1, CNOT1, ERAL1, KDM2A, VCL, UGGT1, HNRNPH2, TIMCC, TAX1BP3, UBA6, YWHAB, PLIN3, RCC2, IMPDH2, SKIC8, BANF1, CEP170, TMX3, NLE1, PPIH, IMPA1, DIABLO, GNB4, YTHDF2, RIOK1, IGBP1, PWP1, PSMC5, SLTM, EML4, DIMT1, DYNC1H1, DCPH1, IDH3A, CLIP1, METTL1, LIMA1, UBE2L3, ALG1, GLO1, MAP2K1, LIFR, TPP1, ANXA2, RAB3GAP2, POLR2A, TTC38, PUF60, KYAT1, ABHD10, TOX4, PPIE, NIT2, SUGT1, KRT18, CD44, CD109, COA6, MYL6, PRKAA1, TBCA, SPECC1, POLRMT, ADI1, DHX9, COA7, ZC3H14, CDK2, ATP5F1D, HSF1, EPHX1, EXOSC7, MRPL4, TRIM32, LSG1, TPMT, ACP1, PDCD6IP, WDR18, RPS12, TUBB, WDR77, NUP50, GMPS, SNCG, HMOX2, DHCR24, NUBP2, CHD3, RANBP1, CLPP, SUPT4H1, CCDC6, SMN1, GATAD2B, GYS1, WDR44, PYM1, NEK7, S100A16, SLC16A1, AAR2, COPZ1, VKORC1L1, SNX2, COL4A2, CMPK1, RPS7, RPS14, EDC4, FAF2, API5, RIF1, COPS5, CPT2, CUL4B, ETFB, PSMB9, RAB7A, CDK5, NIBAN2, COPB2, STK3, ATP6V1C1, PPIF, TRMT10C, ATP1B1, PPIA, NEDD4, ABCD1, DNAJC7, DHX16, USP15, ACTN4, SFN, SLC30A7, HADHA, RPS28, TLE3, SCAMP1, ARPP19, PIGK, EIF5, RTN4, DDX56, DDI2, DNAJC10, PCYT1A, ARF1, GNG12, TELO2, UQCRC1, GBF1, CUL4A, ATP5PB, RBM3, CKB, EIF4H, RACK1, WDR75, EEF2, COPG1, PPP1R14B, CCT2, LRRFIP1, GYG1, HECTD1, PARG, INTS14, PACSIN3, PLRG1, FRG1, PKP2, SCO1, MRPS22, PNP, ENO3, CHAF1B, SEC24C, RFC1, BOLA2, PTBP1, SMU1, COXFA4, CORO7, MMAB, PPWD1, SAP18, MT-CO2, GLRX5, AGPS, SF3B6, MRPL24, SARS2, STUB1, SNRNP200, CD2BP2, FLOT2, THOC3, RAB35, PGM2, SPAG5, UBE2S, NUP98, CDKN2A, ARCN1, NDUFS8, TXNDC17, HACL1, SRP68, EZR, EIF3K, VPS25, YWHAG, ASNS, MAT2A, DCXR, POLR1C, TES, COPS4, UBE2M, AARSD1, CCDC124, ACO2, IGF2BP3, NNT, GTF2F2, ELP2, RIPK1, MACROD1, HNRNPU, CETN2, LSM14B, ANXA1, AK1, BTF3, MRPL11, PRDX3, ARFGAP1, DDX18, VKORC1, MAP2K2, UFD1, DMD, FKBP5, MRPS17, GDA, CALU, VBP1, TRIR, STIP1, SLC16A3, EXOSC1, CISD1, SSB, KPNB1, MTCH2, PCNA, GMDS, S100A6, SNRPA, CDC42, TCF25, PRDX4, MMS19, LPP, GCHFR, CLTC, CCT5, FNBP1L, LMNB1, SNX5, ZC3HAV1L, COPS2, CPOX, IFITM3, EML2, POLDIP2, SLC25A24, FLOT1, NCAPD2, NSFL1C, UBQLN4, TUBA4A, SRSF6, S100A4, UBE2K, TAGLN2, BCAP31, PSMA7, NIPSNAP1, PARK7, TCEA1, PRIM2, MPP7, STXBP3, PRPF19, GOT2, PPT2, SLC2A1, BCAS2, PSMA6, VAT1, ALDH16A1, CCDC97, STOML2, OSBPL11, MDH1, TRAPPC3, NARS1, TRIP13, RPL38, CDC40, RAB5A, QDPR, TOMM70, HEXB, CAB39, PUS1, PCMT1, OCIAD1, NDUFS1, GALE, HNRNPA3, ELOC, SRI, MCM7, BRI3BP, KIF5B, VIM, THOP1, PRMT1, USP8, SRSF9, PDXK, CAPZB, CRYZ, ITPA, WDR82, EIF4A1, RPS24, ANAPC2, PSMD8, EVL, VAMP3, GFPT1, EPPK1, EMC1, DAG1, HDAC2, PYGL, KIF20A, IFI30, RCC1, STRBP, OPLAH, RPL19, PSMB4, SMARCC2, PDLIM1, TWF2, CHAMP1, UBXN7, LYPLA1, EIF2B2, NAA15, STARD9, EXOSC4, PPID, ATP11C, NCAPD3, VAC14, RBM8A, TRIP6, ECT2, PSMD5, GNB1, TCP1, MCTS1, CUTA, TOPBP1, SAR1A, APOL2, NQO1, PSMA2, EMC8, COPS6, SSBP1, CAST, CTNNA1, UGDH, PGAM5, LIMS1, ATP5MG, LRRC40, AIMP1, TFRC, ZC3H18, NOL3, PDLIM5, SORBS3, U2AF2, FSCN1, PHAX, POLR2H, ETF1, TBCB, MTA1, TUFM, MKI67, ANXA11, DEK, UBA5, LMAN1, DTYMK, MYH10, PRPF31, MRPL15, ANXA5, AK2, ADSL, MRPL47, PRKCSH, MRPL21, PPP1R13L, TSFM, DDX6, DDX39B, DRAP1, PITPNB, GPS1, ETFA, OTUB1, FARSB, SRP14, VDAC3, PPP1R7, PDIA3, TRIM33, CSPG4, CELF1, HTRA2, GPX8, MYOF, GNAS, UBR5, G3BP1, PHGDH, PPFIBP1, PYCR1, VAV2, NDUFAF1, YME1L1, CACYBP, CORO1C, TFCP2, BPNT1, CYB5R1, PSMD3, NUCB2, PDCD4, YWHAE, CLASP2, INF2, NDUFB11, CSK, ATP2B1, NOP56, DNTTIP2, CCT6A, SDCBP, KDM1A, REXO2, GLRX3, CTPS2, ACTL8, PCK2, DPM1, USP9X, PFDN6, MACROH2A1, CAT, HIBCH, PARP1, CHMP5, PRMT3, ESD, GTF2I, TST, GDI1, RNPEP, DDX17, RAP1B, TOMM22, CDC123, ARHGAP17, EPS8L2, CLTB, RING1, DDX59, APEX1, NACA, DBI, EXOSC5, RSU1, TCOF1, RRP15, GRN, SLK, HAGH, NAA38, RAP2C, GSTO1, CENPV, RPLP2, EED, PABPC1, ORC2, EIF4A2, ISOC2, CD59, TRIP10, STT3B, CSTF2, GCN1, GLMN, ZW10, RRBP1, CSNK2A1, ACYP1, ATP2A2, RBBP9, ARL3, SUMF2, HSPE1, SLC7A1, NDUFAF2, PRDX5, NUF2, UBLCP1, SEC13, VPS26A, PSMC2, HSPA4, GSR, SOD1, TM9SF4, RALY, CASP8, MRPS2, TFG, CDA, TNS3, HNRNPF, SUPT6H, IARS2, ENAH, GNA11, CLTA, UBR4, NELFCD, SLC43A3, NFIC, ESYT1, AP2A1, SEC24D, ATIC, TYW3, RAD23B, NFKB2, TIMM50, THUMPD3, SKIC2, CPA4, NAA25, RECQL, MYH9, SF3B5, COQ9, S100A10, MPI, DSG2, FERMT2, KIFC1, VPS29, RPL5, DHX38, HNRNPC, PPP2R5D, HSPA8, BUD31, ARL8B, MYDGF, XPO5, ELP1, XPOT, BLVRB, VPS45, PKM, HADH, PSMB7, ZRANB2, UBA1, RHOC, RPL7, TBCD, SEH1L, CAD, CUL1, FANCD2, PFKM, ALDH18A1, SRSF1, PMM2, PLOD3, CERS2, GSPT1, CHERP, H1-5, VAPB, PSMD9, WDR33, RBM12B, PLS3, PGP, SIL1, RPS29, PYGB, MRPL44, NOC2L, KTN1, RPL11, UQCRB, DYNLT1, XRN2, CIAO1, USP14, RRAS2, UCK2, GRSF1, CIP2A, UCHL3, ATP1A1, PIP5K1A, DBR1, PREP, S100A13, GRHPR, NUBP1, WDR48, ARPC5, COPA, DPYSL2, CALR, SLC25A1, RPL21, USP7, PSMD4, CAPZA2, DAB2, RPP40, TTK, DHFR, STT3A, FARS2, TRIM47, GNAI2, DNAJC2, TTF2, GET3, GNAI1, PLOD2, NCBP1, SPTLC1, NUMA1, TIPRL, PON2, COPS8, CCDC86, GIPC1, P3H2, MTREX, TOR1A, HEXA, MOGS, MCAM, RPL35A, DPP9, ATP6V1B2, EIF4E, LMNB2, AP2M1, DUS3L, ILF3, NPTX1, VAPA, RPL3, CCT4, HNRNPM, SWAP70, MSH2, CLCC1, VASP, HSD17B10, DDX23, HSP90AA1, LGALS3, UBE2A, RBBP7, GLOD4, IFIT1, NDUFA12, NME1, TSR1, PSMB2, MYG1, PLOD1, PNPT1, NME4, CRKL, PURA, NIP7, ITPR2, METTL26, ACSL4, NBN, DDX1, CHORDC1, ISG20, KDM3B, GATAD2A, NASP, FUBP3, SCRIB, MINPP1, SYNCRIP, SCP2, EBNA1BP2, RRP8, DNAJB4, KIF2A, SCAMP3, RPS27, AKT1S1, APPL1, GAPVD1, SLC25A3, NAA20, EIF4A3, PSMF1, PPP2R1A, TMPO, RPP30, CSTF3, CAPN1, MRPL48, FARP1, CIAPIN1, LSS, CPNE1, BRD4, DPP3, SHMT1, CMBL, ATG4C, COLGALT1, DOCK7, SLIRP, PPP4R3A, KARS1, DPM3, SEC23IP, MRPS23, NKRF, DDB1, PICALM, NDUFA10, ACAT2, SPART, CAVIN1, WDR74, SSU72, WASL, NAE1, GCDH, PSMD2, SERPINB1, NDUFB10, STXBP1, HERC4, ABRAXAS2, PDCD6, YWHAH, PAF1, BCLAF1, IFT25, SRSF11, TPM1, NUCLEOLIN, FASN, EIF1, RFC4, GAR1, HSPA5, RAB5IF, DDOST, RAB14, SPAG9, P4HA1, CTTN, GMPPB, STRAP, SND1, ARPC3, LIMCH1, TRAP1, TMEM33, NUP210, TOP2A, EIF2B3, ATOX1, CPSF6, BCKDHA, LRPAP1, PRKAR1A, RPA2, CIRBP, SCML2, TBL3, VPS35, NDUFA6, HSPH1, MON2, HINT2, IKBIP, CAP2, ATXN2L, WNK1, HSD17B4, C1orf35, UFC1, APIP, GOLGA3, GMPPA, DOHH, ELOB, ABI1, TMED5, CSRP1, VPS28, AKR1A1, ABCD3, ANLN, RAB10, GTF3C5, FKBP9, HACD3, ATRX, EIF3J, ELAVL1, UAP1, PDHX, PPP2R1B, ALDOC, GRB2, COX7A2, PPIL3, RPTOR, BZW2, NUCB1, PKN2, SART3, MSTO1, YY1, FBL, CTSZ, FKBP10, STRN, RTN3, NCLN, BST2, ACSL3, PFDN2, LAMA5, DAP3, DHX33, SEC22B, HNRNPR, HERC2, LMAN2, ASPH, ATP13A1, PSMG3, LIG1, FNTA, EEF1G, PRKCI, RBBP5, SIGMAR1, PPM1F, UBTF, SMYD3, PSMC3, AGRN, METTL2B, PRPS1, IDH2, TMEM11, ZC3HC1, GOLGB1, SEC61A1, CNDP2, VARS1, ALDH7A1, LUC7L2, THEM6, GTF3C4, EEF1B2, PSMD6, INTS3, LEO1, EIF3I, SNX1, MCCC2, PHB2, COTL1, THRAP3, RPS19, SF3B1, COMT, TXNDC12, TM9SF2, PBK, FARSA, IFI35, NCOA5, ANP32A, ENO1, MTOR, IDH1, SKP1, EIF2B4, GCLC, NUP160, MAP4, NUP188, NOB1, SRPK1, SUB1, GORASP2, AHCY, MTHFD1L, QTRT1, CDV3, GLS, HADHB, SHCBP1, EHD2, NECTIN2, DLST, RPS16, LAMB1, NDUFB8, POLD1, DUT, MOV10, STX4, EIF3B, GSTM3, RAB3GAP1, IK, ICAM1, EHD1, TCERG1, APEH, ACTR2, NUDCD1, OGA, EGFR, MPST, CTNNBL1, HUWE1, NDUFA9, SLC25A13, XPO7, RPS5, RPS3A, XRCC5, RAB18, TARS1, BPTF, ISY1, LANCL1, SART1, ITPR1, AIP, PSMD12, CALD1, ATAD1, SURF4, TPM4, PPP1R8, B2M, PDHA1, TIMP1, POLD2, REEP5, PRPF4, PTRH2, UBL4A, GLYR1, GATD3, RPRD1B, FEN1, GNL1, SORD, RHOT2, RDX, SLC25A5, ANXA4, RPN1, UROD, CCNB1, ATP6V0A1, ZC3H7A, LIN7C, GFM1, TTC1, NHP2, ATP5PD, NVL, CLIC1, MRPL45, NDUFA8, PSAP, RPS4X, GALNT7, TBC1D4, TOR1AIP1, NUFIP2, PDXP, RAB5C, FKBP3, PSMG4, CTSB, PRSS56, UBE4A, SLC25A22, DHPS, ARHGAP1, AK4, PMPCA, APMAP, PFKL, G6PD, AMPD2, NUP43, NMD3, PFDN1, DCUN1D1, CSTB, MRPS6, AP3B1, KHSRP, DNASE2, HEXIM1, TFAM, SCAMP2, DBNL, NDUFV2, NGDN, ARL6IP5, CHMP4B, DDX47, HPRT1, APOO, FDPS, NDUFS3, SDHAF2, AP2B1, PDHB, FH, QRICH1, RIC8A, IFIT3, PPM1G, ATP5F1A, NXF1, SNX12, COMMD8, DNM1L, YBX3, RPL22L1, MCM4, MYO1E, MTPN, OGT, PSMG2, NHERF1, PSMD11, PROCR, PSMD10, CTSL, LGALS1, TXLNA, CFL1, OTUD6B, IGF2R, MGST3, MMGT1, EXOSC10, CD81, CPS1, CLPTM1L, LAMP2, NUDCD2, UTP18, NAA50, NCAPH, SFXN1, PCBP2, CHTOP, XRCC1, SSR3, MTAP, RPL23A, PRPSAP2, ECHDC1, PGD, P4HA2, SAMM50, SDHA, COX5A, NANS, NONO, LARP4, KLC1, SLC4A7, METTL3, PSMB6, RPS15, JPT1, ECE2, GOLPH3, MRPL13, MGST1, XRCC6, NUP93, AGFG1, KIF4A, MAP7, FAIM, EFTUD2, NUDT5, HSP90B1, OGDH, NDUFS7, CTSA, UBAP2, GLB1, PSMD7, ENOPH1, NENF, SNRPE, NLN, ROCK2, COPS3, PGRMC1, NQO2, PGK1, PPA2, MISP, TOP2B, DAZAP1, BRIX1, PSME1, LUC7L3, ATP6V1A, PHF5A, GBE1, ATP5PF, PPP1CA, LRBA, CRELD2, HSP90AB1, HLA-C, AQR, QPCTL, ERC1, LUC7L, HNRNPD, DIP2B, SACM1L, TJP2, KPNA6, EPS15L1, HNRNPUL1, FUS, WDR4, NSL1, VDAC2, ADH5, PTPN11, TMOD3, PPIL4, STAMBP, NAPA, RPS6KA1, SMCHD1, PTBP3, TRMT112, GNL3, SERPINB5, RANBP3, UGP2, RPS18, ASCC3, CTBP1, C12orf57, POGLUT3, NDUFAB1, FKBP8, TOMM40, PHB1, NAA10, MRPS9, ANXA6, DYNC1I2, AURKA, RIOX2, HCFC1, TPD52L2, CBR1, FIS1, APRT, SCARB1, MLEC, IVNS1ABP, THOC7, GNA13, TIMM13, RPL28, AP2A2, RNH1, VCP, MFAP1, CD55, TMEM43, PIMREG, NAXE, SYPL1, PACS1, LAP3, DHX15, XAB2, ANTXR1, SSRP1, NAPRT, NUP54, USP13, RPL4, UBR2, GPI, SMAD4, DDX3X, TOMM5, DLD, SRSF10, ANAPC7, KNL1, CAPZA1, UFL1, HCCS, RPS21, MCM3, CCT3, SMARCC1, MAP2K6, CUL3, CNPY2, PAPOLA, NADK2, ANXA7, DYNLL2, BID, PACSIN2, SMC2, SDHB, BUB3, ATAD3A, DYNC1LI2, RPS11, P3H1, SPR, RAD21, INTS13, PTPN1, ARF4, POLR1G, PAK2, EHD4, PAIP1, EXOSC3, RPL32, SAFB, RPL18A, CDC16, PPP6R3, AUP1, DAGLB, UFM1, PMPCB, CORO1B, GLRX, PUM1, ATP1B3, CAMK2G, NDRG3, CHD4, PTK2, SMG8, CARS1, PVR, NCAPG2, RPL18, IVD, ATP5IF1, SERPINH1, PPIL1, NUDT1, SEC31A, EEF1D, ACAD9, IPO9, PAFAH1B3, RPS25, NOL6, TXN, FKBP4, MRI1, TMEM214, WDR12, PRMT5, CDK1, COPG2, WDR5, RBM14, FXN, SMARCA5, KHDRBS1, SEPHS1, RNF126, DBN1, AURKB, CHTF18, RPN2, HDLBP, RABGGTB, MCM2, WDR6, COPS7A, OXSR1, RPS8, PGM1, HSPB1, CAPNS1, DNAJB11, PTGR1, RNMT, DUSP23, GEMIN8, TPT1, RPL34, EDF1, XPO1, GEMIN4, NUDC, LTV1, CKS2, EIF6, POLR2E, HS2ST1, CRK, FXR1, ACOX1, SUGP2, RPS20, RAB1A, STARD7, TYMP, CTH, HSPBP1, DRG2, ACP2, TMED10, ACIN1, RFC3, IRF2BP2, DNAJA3, CD46, CYB5R3, EEA1, ZC3HAV1, SNTB2, CBFB, SCFD1, RPS9, HNRNPA2B1, POLR2G, NUP107, GCFC2, CHP1, SAE1, ERMP1, ARHGAP21, TACC2, ACTR1A, GSK3B, CPSF2, PBRM1, CKS1B, NDUFAF7, TBL1XR1, ZWILCH, PLK1, SH2D4A, CD2AP, RAVER1, HSD17B12, USP24, COPS7B, GNAI3, ALDH1B1, HLTF, CZIB, DNAJC8, SNRPF, NUP58, KATNAL2, SEC11A, AAAS, ATL3, EIF2D, EIF3A, ACTL6A, TAF9, IKBKG, DDX20, USP39, RACGAP1, UBE2R2, CDC73, PSMA1, RNF20, IARS1, FAM107B, DNAJA2, H4C1, CYFIP1, RPL13, SF3B2, IPO11, SUMO2, EFHD2, RPA1, SPCS2, ARF6, PRC1, HMGB2, RHOG, MDC1, HEATR3, SLC3A2, H3C15, TRIM26, SHTN1, TRAF2, COMMD4, DCP1A, SDF2, TUBB6, DCTN2, DDX46, HDHD5, TACC3, PDLIM7, RFC5, RTCB, TMCO1, MRPS27, PFKP, NUP133, MAPRE1, SACK1H, CBX5, B4GALT1, PSMD1, DYNLL1, TMEM263, TXNL1, ARHGEF1, STXBP2, PCYT2, AIMP2, TMED1, URI1, CPSF1, LSM3, PCYOX1, UBA3, SNX3, PSME4, SEC63, HK2, MKLN1, SHMT2, TOMM20, BANP, ILK, PLPP2, UBE3C, RPE, DLAT, TOE1, RCN1, DHRS4, NSUN2, KPNA1, NUP205, CRTAP, SRP54, THOC6, DCAF8, ACACA, NUP88, NDUFV1, TRMT2A, CTNND1, DDX54, MRPS30, PAICS, PTTG1IP, PABPC4, LDHB, YTHDF3, HTATSF1, RPS27L, HIKESHI, NOP16, VWA8, CCN1, AIFM1, AP1G1, DCK, CCAR2, TNPO3, PPP4R2, ATP5PO, SCARB2, RPL10, CAPG, JUP, RAD23A, RPL12, NSDHL, ACOT9, PUM3, RDH11, EIF5B, TUBB4B, UTP4, TECR, VPS13C, HMGN1, INPPL1, NDUFB4, EIF3D, PELP1, IDH3B, MRPL39, CHCHD4, ANKRD28, MVP, SLC25A11, PPAT, MATR3, PA2G4, MME, LMNA, RAD50, SRPRB, SKIC3, LTA4H, OSTF1, ALDOA, ADK, COASY, ITGAV, NUP155, TSN, MALT1, MCM5, SPTBN1, AP1M1, PALLD, MTHFD2, MACF1, MYO1C, CIAO2B, BASP1, USP10, NDUFA2, ARHGEF18, PHPT1, ABCE1, TBCE, CNN2, MTRR, DDX19A, UBE2O, EIF4G2, EIF3G, HNRNPH1, CBR3, PSME2, TNPO1, CAPN2, YARS1, FASTKD4, BTAF1, CGGBP1, GSDME, ANP32B, DKC1, G3BP2, SLC25A4, CNP, DSP, PRKAG1, PTRHD1, SF3B3, PAPSS1, MRPL19, LAMP1, NRDC, BAG1, SNAPIN, TMX1, MTHFD1, PCSK9, ERAP1, L1CAM, MTDH, ASS1, HIBADH, BNIP2, PCBP1, SNX27, CASP7, PSME3, METAP2, ACADM, FDXR, CLPTM1, RARS1, LSM1, IGFBP7, C1QBP, KCNAB2, ATXN10, LETM1, CTSD, UPF1, CKAP4, RPL6, CDK4, ACTB, PPIB, SDF4, CROCC, NPM3, EIF2S1, YKT6, KIFBP, SLC38A2, SH3GL1, AATF, NDC80, CAPRIN1, CDCA8, RANGAP1, SVIL, TOMM34, RSRC1, TPM3, TARDBP, IFIT2, SERPINB6, CLASP1, DDAH1, MRPS18B, PI4K2A, HSPA9, COPB1, EXOSC2, ECH1, EIF3M, SPTBN5, WDR43, HPCAL1, GNE, CLUH, COX4I1, RCN2, CSNK2A2, PPA1, PIH1D1, GTSE1, PSMD14, CCDC47, DERA, PNN, ERP29, NDUFS2, ABCF3, SF3A2, LSM2, HSPA4L, HNRNPK, MRPL58, SMYD5, TTC27, TPI1, SFPQ, ARPC2, PPME1, NCAPG, ADSS2, CSE1L, PSPC1, RETSAT, EIF3E, CCT8, SF1, COX6B1, LAMTOR3, GINS2, RAN, NUB1, UBE2T, GPD1L, RPA3, TTLL12, PRCP, MYO5A, YWHAQ, GINS3, ECHS1, CSTF1, HNRNPAB, DR1, MAGOHB, GSS, ORC3, FAM3C, DIAPH3, DCUN1D5, MAN2B1, NPC2, GANAB, WBP11, IWS1, RTRAF, CTAG2, NMRAL1, USP5, FBXO22, CPT1A, TEX30, NDUFA7, DSTN, CYRIB, NT5C2, SUPT16H, OXCT1, RBM12, ATPAF1, ARHGDIA, RPP14, PDIA6, SMC3, CPSF3, RPS6KA3, NMT1, OGFR, NUP62, PLXNB2, ADPGK, NUSAP1, CPNE3, RPAP3, PFAS, MVD, RBM15, ADAR, RSL1D1, EMC7, NUDT3, HSPG2, DLGAP5, HAX1, C12orf43, CBS, FLNB, SUMO1, HYPK, ALDH9A1, CLIC4, BAG3, HSDL2, HEBP1, DDX5, TACO1, IDE, WDR55, CLINT1, XPNPEP1, MDH2, ACAA2, MYO1B, UMPS, SLC7A5, PDAP1, GNL3L, RANBP2, MAGT1, RPL15, TIA1, NOP10, NACC1, PTBP2, VAMP8, BLMH, SMS, UTP25, ESYT2, ACTN1, CDK5RAP3, NIF3L1, SH3BGRL3, EIF2B1, CTSC, PEF1, GLG1, ZMPSTE24, CARMIL1, THOC2, KYAT3, TPP2, AKAP8, NOSIP, TRA2A, MSN, TMED9, UHRF1, AFG2A, EXOSC8, PRDX6, MED15, TRMT1
